Paper: PMC11428650
Gene lists read by software from the paper's tables and supplementary files (Rummagene). Names were converted to human gene symbols, whatever the organism studied; row order is not kept.

Column: fmed-11-1387195.nxml-TABLE_2-Unnamed_0
Genes (26): HK1, HADH, SLC2A14, PKM, SDHB, SDHC, ECHS1, LDHA, CS, CD36, PFKM, PGK1, FH, ACSF3, ACAT1, GPI, HK3, SLC2A1, LDHB, OGDH, ENO1, GLUD1, ACAA2, IDH2, GAPDH, HK2
